Gene lists read by software from the paper's tables and supplementary files (Rummagene). Names were converted to human gene symbols, whatever the organism studied; row order is not kept.

Genes (6): KRT1 KRT3 KRT4 KRT5 KRT7 KRT9
Column: 40204_2021_Article_164.nxml--Formulation
Caption: Niosomes were prepared by ether injection method as described by Ravalika and Krishna (20**1**)  Niosomal formulation compositions showing concentration of drug, surfactant(s) and cholesterol usedK1K2K3K4K5K6K7K8K9

Paper: PMC8511210
